Paper: PMC12812732
Gene lists read by software from the paper's tables and supplementary files (Rummagene). Names were converted to human gene symbols, whatever the organism studied; row order is not kept.

Column: Table1.docx-0-id
Genes (309): PLLP, PLPP2, MSMB, WWC2, CCL5, TGFB3, PTPRB, GREM1, MMP1, FCRL5, STEAP1, CCL19, IL4I1, AEBP1, SFRP4, CDH3, TMEM45A, CHI3L2, SAP30, GPX3, IGFBP2, CA4, CYP2F1, SLC39A8, SCGB1A1, PKHD1L1, COL15A1, THBS4, OTULINL, CCDC78, AOX1, FNDC1, CD274, FANK1, CBS, SIGLEC5, TEK, SLCO4A1, CAPSL, KLHL13, CA3, IGFBP7, RAMP1, SRPX, GSTA1, COL1A2, CCL11, SEC14L4, CD2, SERPINA3, APOLD1, TACC2, CHRDL2, TNNC1, ASPN, LRRN1, HMGCR, CXCL6, KCNN4, CPA3, SLN, DYNLRB2, MXRA5, PLA1A, SLC19A2, CXCL14, COL10A1, KRT5, OLFM4, OLAH, ABCC8, ITGBL1, IL33R, CRIP1, DMBT1, CACNA2D2, TIMP3, SPINK5, S100A2, GPM6B, HBA1, PDK4, LTB, IL13RA2, LGI3, SPMIP6, DIO2, BTNL9, TBX3, C1orf54, KLHDC7B, FAM81B, CLIC6, CYP3A5, COXFA4L3, S100A12, MGAM, FAM107A, GEM, BCHE, MMP10, CCDC80, ADRB2, TNS4, COL14A1, P3H2, CPB2, PDZD2, COL6A3, MAOA, APOH, NUDT16, NPR1, CCN5, ADM, UGT1A6, MCCC1, VMO1, ICOS, MPP3, CTSG, P2RY1, PNMT, VTCN1, CCR7, IL1R2, CXCL9, ADHFE1, COMP, PLA2G1B, KRT15, CRISPLD1, NEBL, ST6GALNAC3, BDKRB2, SLCO2A1, VEPH1, PCP4, HDC, STXBP6, PHACTR3, FKBP5, NDRG4, CAPS, TSC22D3, CA2, GDF15, PRX, ALPP, TMTC1, SOX4, MT1M, FCN3, CFH, TFCP2L1, TNFRSF17, BTNL3, TDO2, VCAM1, CLU, CD24, TENT5B, SYT8, GPM6A, NOSTRIN, ARG1, CPZ, CHIT1, LTBP2, LGALS2, CCL21, CYP24A1, MFAP2, VNN2, PEBP4, CLDN1, FCER1A, SCG5, CNN1, APOE, CCK, TTN, NFE2, CXCL12, FHL2, RHOV, RNASE2, CCR5, NELL2, MMP11, SCN7A, CTH, PTGDS, SPAG6, LRRC17, CRTAC1, PLA2G7, SCEL, ZBTB16, ANXA3, MMP25, SLITRK6, GZMK, GBP5, TMPRSS4, GJB2, NFKBIZ, HHIP, SERPINF1, REPS2, EDNRB, LGALS7, CCDC17, PSCA, IGFL2, MMP7, UCP2, PTPRZ1, SCGB3A1, TLR4, IL18R1, IL18RAP, WNT10A, SLC1A1, ZNF521, MS4A2, USP53, SLC6A4, HLA-DQB2, AGR2, PSD3, CTHRC1, ADORA3, MME, BTNL8, TMEM100, TNC, COL1A1, CD163, LCN2, ECHDC3, LY6D, JCHAIN, PDLIM4, CD19, CLEC4D, ACADL, FMO5, MDK, HSD17B6, TNFRSF21, ALDH1A3, SCRG1, CTSK, VEGFD, RGS5, CD3D, TSPAN1, SIGLEC10, CLDN18, CHST6, HMCN1, MMP12, ODAM, TNNI2, GPR87, CMTM2, SFRP2, SERPIND1, CP, CDH19, FRZB, FUT1, KCNMB4, TSHZ2, FZD5, CPXM2, SULF1, COL17A1, EYA2, ALOX15B, PGC, LXN, SPP1, ST6GALNAC1, RPS6KA2, KLF15, DEFA4, KRT14, RNF182, ASB2, PLN, PIR, PTPRG, VIPR1, CXCL13, CDKL2, HIF3A, LRRC46, COLEC11, THY1, AASS, TGFBR3, HS6ST2, CAVIN2, ADRA2A, THBS2, SOX2, COL3A1

Column: Table2.xlsx-Table_2-Unnamed_1
Genes (865): G6PD, EID3, MMP7, ATR, MARCHF5, RECK, PIR, DIRAS3, ITPR2, SRC, MAST1, NEDD4, RANBP9, MYBL2, UBE2V2, PGR, DKC1, DDAH2, LMNA, MTHFD2, SPI1, VENTX, RAD21, TTK, CEBPB, RAP1GAP, KCNJ12, JUN, NEK9, NRAS, WEE1, HJURP, CLPP, SMARCD1, ALDH2, CDC7, XPC, BMPR2, MAP2K7, ASAH1, ARRB1, MATK, RRP8, GRK6, PRKN, KIF2C, FGFR1, IMMT, STK32C, UBE2N, ZNF148, IGFBP7, MAPK9, SMC1A, CENPA, APEX1, HDAC2, POT1, ZEB1, ZMYND11, STK40, METTL14, LOX, HAS1, LCN2, SOX1, PSMD14, TYMS, ACER2, PRPF19, CBX8, NUAK1, TNFSF15, FOXD1, ILF3, ENO1, CDKN1B, RNASEH2A, SNAI1, NAMPT, BNIP3L, YBX1, BMP4, SENP1, BCLAF1, NDRG1, CREG1, MAP2K3, SPIN1, DUSP6, TAGLN, NOTCH3, HNRNPD, RRAD, CKAP2, ATG5, TRPM8, SOD2, ELAVL1, TPP1, DDIT4, CD40LG, PI4KB, TOP3A, ERCC1, NSUN2, ASF1A, XAF1, AKR1B1, PSMB5, USP28, GATA4, HMGA1, ID1, PSMA5, PRKDC, PRMT6, EIF4EBP1, ENDOG, ABI3, HK3, STAG2, MAGOHB, NLRX1, MME, ME2, CDH1, MAPK14, NTN4, NOTCH1, CPEB1, RRAS2, SPOP, EPOR, MCL1, HS2ST1, GLI1, HSPA2, TMEM9B, PROX1, PNPT1, RELA, RRM1, TRPM7, PIM1, DUSP1, MECP2, TERT, PRKD2, PDCD4, YY1, MNX1, PPM1B, CDKN2AIP, PITX1, NADK, SFRP1, TGFBI, RHOA, HIF1A, SGK1, HSPA5, SMAD2, HDAC1, TRRAP, TP53BP2, SPHK1, HDAC7, CIP2A, SMAD3, OGT, HELLS, LIN54, IKBKG, CCNA2, KDM1A, PRKD1, DPP4, GRK4, RRM2, NINJ1, HSPA9, GRN, LEO1, MDP1, PON1, SLC52A1, PSMA2, HSPA1A, SIRT2, FOXO4, E2F3, PRKCH, YWHAZ, ACLY, CHEK2, PRODH, CBS, PPP1R13B, BIRC5, HNRNPA3, ECT2, SREBF1, MUC4, AXL, AHR, NUDT5, MAP3K5, HSF1, CARM1, HNRNPAB, PAPSS2, MCM7, PTPN6, PEBP1, RECQL4, S100A6, TOM1, DUSP21, LATS2, PINX1, SUPT5H, KDM4A, TBX2, PAK4, NRSN2, DMTF1, ME1, TLR4, TLR3, HSP90AB1, RAD23B, TGFBR1, SIX1, ANXA5, CPT1C, GAPDH, EHMT2, CLU, ALDOA, SYT1, PRMT1, RBM39, WIPI1, EEF1E1, AR, TFG, PLA2G2A, KL, FBXW11, HMGCR, SLC16A7, IRF1, OTX2, ANLN, ALKBH3, HIRA, LY6D, BLVRA, PPARGC1A, JAK2, RACGAP1, FBXO22, NF1, SAT2, ALOX15B, ASXL2, STAT1, NCAPH2, USP1, E2F1, SLC5A2, AAK1, LPAR3, CDK1, TWIST2, SAMHD1, SOCS1, CDK6, EIF4G2, SRSF1, CYBB, MXD4, ATF3, DDB1, CDK4, CCN6, CLCA2, FASTK, EIF2AK3, HSP90AA1, FBXO4, MAP4K1, ASPH, DUSP3, CTH, FBXO5, GRSF1, BRD7, SELENOH, BCL6, MYLK, SMC2, ITSN2, GMPS, OGG1, BECN1, CDK18, CCNB1, SIN3B, TLR10, RPS6KB1, IRF3, FDPS, BAZ1A, ZFP36, CTNNAL1, FOS, CCN2, PCGF2, STIM1, GKN1, FNTB, EZH2, ILK, ORC1, EPAS1, LIMK1, VEGFA, KDM2B, CAVIN1, CCND1, WNT2, SORBS2, PHGDH, SIRT7, LGALS3, HMGA2, AKT1, KNDC1, HBP1, MCAM, PTGS2, TOP1, ATG7, WT1, WNT16, PDGFB, MIF, RBBP4, MINK1, PDZD2, PPP2R5A, PLK1, PBRM1, DAO, GDF15, ENTPD7, IFNG, ROMO1, MOB3A, SUZ12, HTRA1, HMGB3, DEPTOR, TGFB1I1, AKT3, DYRK1A, NUAK2, THRB, CIT, AGR2, P2RY14, MAP3K7, ENG, GMNN, SMAD5, ELOA, LIN9, MVP, PATZ1, NBN, FSCN1, MDH1, CHAF1B, PDPK1, MUS81, ABI3BP, DDB2, BTG3, EHF, BHLHE40, BAP1, YWHAB, PHB2, ITPK1, DHX9, MYD88, ITPR1, CEBPG, DEK, NEK4, TRA2B, AKT1S1, ANAPC1, KIFC1, MAD2L1, MEN1, GEMIN2, DHCR24, MCRS1, SLC25A5, NOLC1, KEAP1, IGFBP1, DNMT1, NBR1, KDM6B, RBP1, SMG1, ARID1B, SMURF2, ATF7IP, SOX2, ING5, FLT1, ADCK5, FANCD2, DLC1, MOS, ITGB3, PYGL, FOXM1, HIPK2, BCL3, PEA15, LIN52, GRPR, CBX7, DHRS2, TLR2, MORC3, NEK6, SUMO2, STAT3, FOXA1, SIRT1, INPP4B, MITF, MAF, SERPINB2, ITPR3, CRISPLD2, MAP2K1, FGFR3, MEIS2, STN1, TP53I3, ERRFI1, RCC1, TXNIP, NOX4, AURKB, IL1R1, UTP6, RPS14, PDIK1L, ESR1, PAX8, KIF20A, CBX5, KDR, CNOT6, TLR8, FOXO1, FIS1, NFKB2, ZCCHC10, CAPNS1, EIF4E, ZNF217, DIDO1, SPARC, TIMELESS, YAP1, AKAP4, CDC45, DNMT3B, MORF4L1, NOX1, IGFBP5, GNMT, ARF1, SIK1, FBXO31, BRIP1, ARID3A, UHRF1, HMGB1, MYCN, ITPKB, MYC, TRDMT1, FOXQ1, SIX6, SIAH1, BMI1, FXN, GJA1, CDK5R1, RRM2B, NPM1, MMP9, MAP2K6, SMARCB1, TEAD1, IL24, TP53, BTG2, PHB1, SENP7, DNMT3A, COX5B, PRKAA2, OXTR, RUNX1, FXR1, KRT19, SIRT3, BRAF, ZMPSTE24, CALR, CTSB, JPT1, P3H1, NDST2, YPEL3, TGFB2, DUSP16, SDC1, PSMB1, CDC6, BAG3, TOPBP1, HYOU1, HOXA9, PLD2, VCAN, PML, NUTF2, RAPGEF4, MCU, ESRRB, WSB1, IL1A, XPO1, HOPX, NF2, BTG1, TP53BP1, LMNB1, MAP3K6, CDK2AP1, LIMA1, RNASEH2B, XIAP, PTEN, SRF, MAPKAPK5, PPARG, PURB, LAMP2, SYT7, NIPA2, GTSE1, TPR, DTL, RPL11, RNASEL, ORAI1, TBPL1, SMARCA4, RASSF4, SPAG9, WNT7B, ATP6V0C, SELENBP1, ATG4D, RAD51C, BUB1, CAV1, MYBBP1A, ING1, HSPB1, SMAD6, PIK3CA, CHEK1, HRAS, STUB1, CD34, NEK1, RACK1, PPIB, TRIM28, STAT5B, RAN, EP300, UBE2C, MDK, LAYN, PDCD11, NLK, HNRNPC, TYK2, IL6, ZDHHC3, BRD4, PELP1, UBE2I, RBL2, MVK, CXCR2, RTN4, LATS1, MSN, TACC3, RARB, PINK1, CYP26A1, PEX19, CTSD, FGF21, FERMT2, KAT5, CD28, TWIST1, MKRN1, PTK2, AKTIP, HNRNPA1, GPC3, SOX5, ARID1A, HAUS4, TSC22D1, WNT5A, TXN, EWSR1, MAP2K2, IRAK4, CNOT6L, TGFBR2, MAVS, SOD1, FASN, WWP1, ABCC6, ERVW-1, CHUK, SOX4, CARF, SMARCA2, FOXP1, SIRT6, ABCB1, ARG2, TBX3, PPP2R1A, LBR, ATF6, IL1RN, STAT5A, EGLN1, PIK3C2A, MDC1, SSX2, UBTD1, STK4, BCL11B, PARK7, ETS2, CDKN2B, SRSF2, GADD45G, SUV39H1, VDR, ARPC1B, KIF11, LPAR1, OPA1, MTOR, ZFX, TEAD4, MEOX1, STAT6, GRIK2, ETS1, HEPACAM, PTPN1, SUMO3, CKB, MRTFB, KCNA1, CSNK2A1, BCL2L2, PIN1, SMAD1, ZNF207, KDM5B, GNG11, RB1, LOXL2, HIVEP1, ARID4B, CEACAM1, FOXP3, CSNK1A1, CTNNB1, PDCD10, RASSF1, ATRAID, MTDH, ACKR1, CASP2, CXCL1, CD82, RBPJ, CHD5, UBE3A, RBX1, EPHA3, CCL2, ATP6V0A2, IRF7, DICER1, NFE2L2, CDCA2, TNFSF13, DOT1L, PTTG1, TERF2, KDM4C, SLC13A3, ATXN10, MCM3AP, MED12, NHEJ1, EIF2AK2, CUL4B, CDK5, TFDP1, JUNB, ATG16L1, SERPINE1, CDKN1C, MT1G, MARCKS, GGCT, NRF1, FOXO3, SFN, DPY30, IGFBP3, IRF5, MAPK1, RAF1, FGFR2, MAP3K14, CYB5R3, CDKN1A, SKP2, PLA2R1, TP53INP1, PES1, INCENP, ESPL1, PARP1, YEATS4, TBK1, RBP2, RASSF5, IFI16, HMGB2, ATG10, SETD1A, MEF2A, TP63, MDM2, RELB, BCL2, TIGAR, GSK3A, ATM, NR2E1, CLSPN, MAGEA2, RPS9, ERBB2, GSK3B, ATRX, NEK2, NR1H2, SLC31A2, MAPK12, MET, PAK2, EPHA5, POU5F1, SALL1, AGT, BLK, MRTFA, CDK2, ZMAT3, SYK, CUX1, BIN1, PRKCD, EGR2, TPX2, DGCR8, BRCA1, CDC25A, KLF4, UBE2V1, POU3F1, EGFR, AURKA, BMS1, SRSF3, LRRK2, PIK3R5, RUVBL2, NQO1, BUB1B, AGO2, MST1, WRN, WIF1, PMVK, ATG12, E2F7, NACC1, NANOG, RBL1, NCAPG2, MAD1L1, NFKBIA, HDAC3, BCL2L1, RBM38, HDAC4, ITGB4, PPM1D, FERMT1, CDCA4, ULK3, MAEL, RPTOR, ING2, ETV6, KSR2, CCND3, CDKN2A, SP1

Column: Table3.docx-0-id
Genes (19): PIR, PDZD2, SOX2, MME, TBX3, ALOX15B, HMGCR, AGR2, GDF15, CBS, CTH, SOX4, LY6D, TLR4, MDK, CLU, MMP7, IGFBP7, LCN2

Column: Table6.xlsx-Table_6-Supplementary_tanble_6_Network_diagram_of_hub_genes_and_miRNAs
Genes (7): TLR4, CBS, MDK, SOX4, SOX2, CLU, HMGCR
